Paper: PMC7498599 (part 4 of 24)
Source: Rummagene, which extracts columns of genes from supplementary tables. Genes are given as human symbols even where the study used another organism, and not in the table's order.

Column: 41467_2020_18508_MOESM11_ESM.xlsx-GV_NFY-Unnamed_3
Caption: they translocate into the nucleus at the early 1-cell stage in mice39 and the 4-to-**8**  Supplementary Data 8
Genes (1834): AAMP, AARS1, AASDHPPT, ABAT, ABCB1, ABCB6, ABCB8, ABCD2, ABCG1, ABHD12, ABHD17B, ABHD2, ABHD8, ABTB2, ACACA, ACACB, ACBD4, ACHE, ACO2, ACOT8, ACSF2, ACSL1, ACSL5, ACSS2, ACTL6A, ACTL6B, ACTMAP, ACTN3, ACTR1A, ACTR3B, ACTR3C, ACVR1, ADAM9, ADAMTS17, ADAMTS18, ADAMTS20, ADAMTSL1, ADAMTSL2, ADAMTSL5, ADCY2, ADK, ADNP2, AFAP1, AFMID, AGBL5, AGFG2, AGO2, AIFM1, AIMP2, AIP, AJAP1, AK2, AKAP11, AKAP7, AKT1S1, ALDH16A1, ALDH1B1, ALDH1L1, ALDH4A1, ALDH6A1, ALG3, ALK, ALKBH2, ALKBH6, ALKBH7, ALLC, AMER1, AMIGO2, ANAPC15, ANKRD11, ANKRD12, ANKRD16, ANKRD37, ANKRD39, ANKRD40CL, ANKRD54, ANKRD9, ANKS3, ANP32A, ANP32D, ANXA6, AP3M1, AP3M2, AP4B1, APC2, APEX1, APOO, APPL1, ARAF, ARC, ARFGAP2, ARG2, ARHGAP17, ARHGAP26, ARHGAP29, ARHGAP5, ARHGEF7, ARID1B, ARID4A, ARK2C, ARL16, ARL17A, ARL17B, ARL4A, ARL4D, ARL6IP6, ARMC1, ARMC9, ARMH3, ARNT, ARPC5, ARRDC1, ARRDC4, ASF1A, ASF1B, ASPM, ATF4, ATF6B, ATG10, ATG2A, ATG4B, ATG4C, ATOSB, ATP1A3, ATP1B3, ATP2A2, ATP2B1, ATP5F1B, ATP6AP1, ATP6V1A, ATP8B3, ATXN2L, AURKA, AURKB, AVPI1, AZGP1, B3GALT6, B3GNT9, B4GALNT4, B4GALT3, B4GALT6, BABAM1, BAHD1, BAIAP2, BAMBI, BCAR1, BCKDHB, BCL2L1, BCL2L11, BCL7B, BEND5, BFAR, BHLHE23, BICD2, BLM, BMAL1, BMP8A, BMP8B, BNIP3L, BOD1L1, BORA, BORCS6, BORCS8, BORCS8-MEF2B, BRAP, BRCA1, BRD2, BRD8, BRIP1, BST1, BTBD3, BUB1, BUB1B, BUB1B-PAK6, BUD23, C10orf143, C14orf93, C18orf32, C22orf39, C2orf69, C2orf76, C3orf18, C5AR1, C7orf57, C9orf85, CA7, CABIN1, CABLES2, CACNA1G, CACNG3, CACNG7, CADM1, CALM3, CALR, CALU, CAMK2N2, CAMKK1, CAND1, CAND2, CANX, CARHSP1, CAT, CATSPER2, CAVIN1, CAVIN3, CBLB, CBLN1, CBR1, CBX5, CBX8, CCDC116, CCDC159, CCDC167, CCDC186, CCDC191, CCDC32, CCDC34, CCDC60, CCDC66, CCDC77, CCL28, CCNA1, CCNA2, CCND1, CCNF, CCNG1, CCNG2, CCNYL1, CCT6A, CCT6B, CCT7, CD59, CDC123, CDC14B, CDC14C, CDC23, CDC25A, CDC25C, CDC42BPA, CDC45, CDC6, CDCA2, CDH1, CDH11, CDH18, CDH2, CDH6, CDH8, CDHR4, CDK1, CDK16, CDK5RAP3, CDKL5, CDKN2D, CDKN3, CDYL, CENPA, CENPF, CENPM, CEP20, CEP44, CEP55, CEP57, CEP68, CEP89, CEP95, CERS6, CFAP119, CFAP161, CFAP20DC, CFAP36, CFAP410, CFAP43, CFAP90, CGGBP1, CHAC1, CHAMP1, CHCHD3, CHCHD7, CHD6, CHEK2, CHKB, CHLSN, CHP1, CHRNA3, CHST7, CHTF18, CIART, CIC, CIMIP5, CIRBP, CISH, CITED4, CKAP2, CKAP2L, CKAP5, CKLF, CLCNKA, CLCNKB, CLEC16A, CLIP3, CLPTM1, CLTA, CLXN, CMIP, CNBP, CNEP1R1, CNN3, CNNM2, CNOT1, CNOT3, CNPY3, CNPY4, COL11A1, COPRS, COPZ1, COQ6, COQ8A, COQ8B, COX14, COX8A, CPNE3, CPT1A, CPTP, CREB3L2, CREBL2, CREBRF, CRELD1, CRIPT, CRMP1, CRTAC1, CRTC3, CRY1, CRYZL1, CSKMT, CSTF1, CTBP2, CTDSP2, CTDSPL, CTH, CTNNBL1, CTNS, CTPS1, CTSB, CTSL, CTTNBP2NL, CTU2, CUL3, CUTA, CXorf49, CXorf49B, CXorf58, CYB5A, CYB5B, CYLD, CYP2R1, CYP2U1, CYRIA, DAG1, DALRD3, DAZ1, DAZ2, DAZ3, DAZ4, DAZL, DBI, DBN1, DBP, DCAF11, DCAF13, DCAF15, DCAF4, DCAF4L2, DCAF7, DCBLD2, DCLRE1C, DCTN3, DCTN4, DCTPP1, DCUN1D4, DCXR, DDA1, DDB2, DDIT3, DDOST, DDR1, DDT, DDTL, DDX10, DDX19A, DDX19B, DDX41, DDX49, DDX5, DDX56, DDX6, DECR2, DEDD2, DENND2C, DENND5B, DEPDC1, DEPDC5, DERL2, DERL3, DEXI, DGAT1, DHCR7, DHRS7B, DHX34, DISP2, DKC1, DLX1, DLX4, DMAC2, DMRT2, DMRTA2, DMRTC2, DNAAF6, DNAAF8, DNAAF9, DNAJB1, DNAJB11, DNAJC11, DNAJC17, DNAJC30, DNM2, DNPEP, DNTTIP2, DOCK4, DOHH, DOLPP1, DPH5, DPP9, DPY19L3, DRC3, DRD4, DSTN, DTL, DTYMK, DUSP19, DUSP23, DUSP6, DXO, DYNC2I2, DYNLT2, DYRK1B, E2F3, E2F7, E2F8, EBAG9, EBF1, EBP, ECE1, ECT2, EDEM1, EDF1, EEF1AKMT4, EEIG1, EFCAB11, EFCAB12, EFNA4, EFNB2, EHBP1, EHD4, EIF2AK3, EIF4G2, ELAVL1, ELK1, ELMOD2, ELOVL3, ELP4, EMC6, EML2, EML4, EML5, EMX2, ENC1, ENDOG, ENO1, ENOPH1, ENOX2, ENPP4, ENSA, ENTPD7, EPHB4, EPHX1, EPHX3, EPO, EPOP, EPOR, EPPIN, EPPIN-WFDC6, ERC2, ERCC2, ERG28, ERI3, ERICH1, ERMARD, ERO1B, ERP44, ETFA, ETV4, ETV5, EXOG, EXOSC3, EXPH5, EYA3, EZHIP, F8A1, F8A2, F8A3, FA2H, FAAP24, FADS2, FAHD1, FAM117A, FAM117B, FAM13A, FAM161B, FAM162A, FAM171A1, FAM174C, FAM181A, FAM204A, FAM216A, FAM219B, FAM76B, FANCG, FANCM, FAR1, FASN, FASTKD3, FBXL20, FBXO11, FBXO8, FDFT1, FDPS, FDXR, FECH, FER, FGD6, FGFR2, FGFRL1, FGGY, FHIP1B, FHOD1, FIBP, FICD, FIS1, FKBP14, FKBP1A, FKBP1C, FKBP3, FKBP4, FKBPL, FLACC1, FLII, FLVCR1, FMNL3, FNBP4, FOS, FOXC2, FOXG1, FOXJ1, FOXN4, FOXO3, FOXO6, FOXP4, FOXR1, FOXRED1, FRMD5, FRMD8, FSTL1, FTL, FUZ, FZD5, FZR1, G3BP1, G3BP2, GABRG1, GALNT17, GALNT2, GAN, GANAB, GARIN1B, GART, GAS2, GAS2L3, GATA2, GATA6, GATAD2A, GATM, GBF1, GBX2, GCA, GCAT, GCDH, GCHFR, GCM2, GCSH, GDAP1L1, GDE1, GDF11, GDPD5, GET1-SH3BGR, GET4, GGNBP2, GHITM, GIMAP1, GJB5, GLB1L, GLCCI1, GLO1, GLRA3, GLRX5, GLTPD2, GLUL, GNA12, GNA14, GNAI2, GORAB, GOT2, GPAM, GPN1, GPN3, GPR108, GPR137C, GPR158, GPR180, GRAMD1B, GRAMD2B, GRAP, GRAPL, GREM1, GRHL1, GRHL2, GRHL3, GRN, GSG1, GSG1L, GSK3B, GSTM4, GSTO1, GSTO2, GTF2F1, GTF2I, GTF3C5, GTPBP1, GTPBP6, GYS1, GZF1, H1-2, H1-4, H1-8, H2AB1, H2AB2, H2AB3, H2AC1, H2AC11, H2AC13, H2AC21, H2AC25, H2AZ2, H2BC11, H2BC15, H2BC18, H2BC21, H2BC26, H2BC5, H2BW1, H2BW2, H3-3A, H3-4, H3C10, H3C6, HABP4, HAGH, HAPSTR1, HAUS3, HBEGF, HBP1, HDAC10, HDHD3, HEMK1, HERC2, HERC3, HES4, HESX1, HEXIM1, HEXIM2, HEY2, HGH1, HGS, HHAT, HIF3A, HINFP, HINT2, HIP1, HIPK2, HIRA, HJURP, HK1, HLA-DOB, HMBS, HMG20B, HMGB2, HMGCS1, HMGN5, HMMR, HNRNPA0, HNRNPA1, HNRNPDL, HNRNPK, HNRNPL, HNRNPR, HNRNPUL1, HNRNPUL2, HOMEZ, HOOK1, HPRT1, HPS3, HS3ST3B1, HSBP1, HSCB, HSD17B12, HSD17B7, HSP90B1, HSPA1A, HSPA1B, HSPA1L, HSPA2, HSPA5, HSPB6, HTRA1, HTRA4, HYCC2, HYI, HYKK, HYLS1, IARS1, IBA57, ICAM5, ID2, IDH3A, IDH3G, IDI1, IER5, IFFO1, IFNL2, IFNL3, IFT122, IFT20, IFT27, IGSF9B, IHO1, IL1RAP, IL6ST, ILF2, ILKAP, IMMP1L, IMMT, IMP4, INA, ING1, ING5, INKA1, INTS1, INTS11, INTS3, INTS7, INTU, INVS, IP6K1, IQCJ-SCHIP1, IQSEC1, IQSEC2, IRAK3, IRF2, IRF5, IRF7, IRS4, IRX1, IRX5, IRX6, ISOC2, ISY1, ISY1-RAB43, ITPKA, ITPR2, ITSN1, JADE1, JARID2, JUNB, KANSL1, KANSL1L, KANSL2, KAT6B, KAT7, KATNB1, KBTBD8, KCNA1, KCNAB2, KCNC3, KCNIP3, KCNJ10, KCNJ11, KCNK9, KCNN2, KCNT2, KCTD14, KCTD9, KDM3A, KDM5A, KDM6B, KDM8, KGD4, KHDC3L, KHDRBS2, KIF18A, KIF18B, KIF20A, KIF24, KIF2A, KIF2C, KIF4A, KIFBP, KLF10, KLF11, KLF6, KLF7, KLF9, KLHDC10, KLHL24, KLHL3, KLHL42, KLRG2, KMT2E, KMT5A, KMT5C, KPNA2, KPNB1, KXD1, LAD1, LAMP2, LAMTOR4, LCA5, LCLAT1, LCMT2, LENG1, LETM2, LFNG, LGMN, LHX1, LIAS, LIMCH1, LIN52, LIPA, LLGL2, LMAN2L, LMCD1, LMOD1, LMX1B, LNX2, LOC102724594, LRCH4, LRP4, LRP8, LRRC14, LRRC20, LRRC41, LRRC45, LSM14B, LSP1, LTAP1, LTBP4, LYPD4, LYPD6, LYRM2, LYRM7, M6PR, MAB21L1, MACO1, MAEA, MAEL, MAFA, MAGT1, MAML1, MAN1A1, MANF, MAP3K12, MAP3K3, MAP3K7CL, MAPDA, MAPRE1, MARCKS, MARK3, MATCAP1, MBD4, MBNL2, MC4R, MCL1, MCM3, MCM5, MCM6, MDGA1, MDH1, MED15, MED19, MED29, MED30, MED7, MED8, MEGF9, MEIOC, MEIS1, METTL15, MEX3B, MEX3C, MFSD11, MFSD12, MIB1, MICAL2, MID2, MIDN, MIEF2, MIER2, MIER3, MIIP, MIPOL1, MIS12, MIX23, MKI67, MLEC, MLIP, MLLT3, MLXIP, MLYCD, MMAB, MMS22L, MNS1, MOB1A, MOCS1, MOGAT1, MON1B, MORC2, MORN2, MOSPD3, MOV10L1, MPC1, MPHOSPH9, MPP7, MPRIP, MPZL1, MRGBP, MRPL18, MRPL32, MRPL34, MRPL40, MRPL41, MRPL51, MRPS12, MRPS17, MRPS18B, MRPS25, MRPS30, MSH6, MSL3, MSMO1, MSRB1, MSX1, MSX2, MTFP1, MTHFD2, MTMR12, MTMR4, MTOR, MTR, MTRR, MVD, MVK, MXD1, MXD4, MYBL1, MYH10, MYL6, MYO1E, MYRIP, MZT1, NAA10, NAA16, NAA50, NABP1, NACAD, NADK2, NAGA, NAGLU, NAIF1, NANOS1, NANS, NAP1L4, NAPA, NARF, NAV2, NBR1, NCAPD2, NCAPD3, NCAPG, NCAPH, NCOA2, NDFIP2, NDUFA11, NDUFAF8, NDUFB3, NDUFS5, NEDD9, NEK2, NELL2, NEMP1, NETO2, NEUROG1, NFATC2IP, NFKB2, NFKBIB, NFYA, NFYC, NGRN, NHERF1, NIM1K, NKX3-1, NKX6-2, NLK, NLRP9, NME6, NNT, NOL6, NOP56, NOTUM, NOVA2, NPAT, NPR1, NPTN, NPTX2, NR1D1, NR2C2, NR3C2, NRDC, NRG3, NRGN, NSD1, NSMCE1, NSUN6, NT5E, NUBP2, NUCB1, NUCKS1, NUCLEOLIN, NUDT16L1, NUDT19, NUDT22, NUDT5, NUFIP1, NUMB, NUMBL, NUP210L, NUP214, NUP37, NUP88, NWD2, NXT1, OARD1, OAZ1, ODAD3, ODF2, ODF2L, OFD1, OGG1, OGT, ORMDL1, ORMDL2, OSBP, OSBPL5, OSBPL9, OSCP1, OSGEP, OSGIN2, OSTC, OSTF1, OSTM1, OTUD5, OTUD6A, P2RX1, P3R3URF-PIK3R3, P4HA3, P4HB, PABIR2, PACRGL, PACS2, PAF1, PAIP2B, PALS1, PANK1, PARD6B, PARP10, PARP11, PARPBP, PAX3, PAX4, PBX3, PBXIP1, PC, PCBP1, PCBP3, PCCB, PCDH10, PCDH18, PCDH19, PCDH9, PCED1B, PCF11, PCGF5, PCIF1, PCLAF, PCNA, PCNT, PCP4L1, PCSK2, PCYT1B, PCYT2, PDCD10, PDCD4, PDCD5, PDE2A, PDIA3, PDIA4, PDIA6, PDK3, PDK4, PDP1, PDPK1, PDXP, PDZD11, PDZD7, PEDS1, PEF1, PEG3, PER1, PER3, PET100, PEX1, PEX11B, PEX2, PEX7, PFDN6, PGLYRP4, PGM3, PGP, PHB1, PHF1, PHF20L1, PHF5A, PHF6, PHKG2, PHLPP2, PHOSPHO1, PI4K2A, PIAS4, PIEZO2, PIGA, PIGF, PIGS, PIH1D1, PIK3C2A, PIK3CB, PIK3R3, PIM1, PIM2, PIM3, PIMREG, PIN4, PIP4K2B, PIP4P1, PIP5K1A, PIP5KL1, PITPNM1, PIWIL2, PKD2L1, PKMYT1, PKP4, PLA2G5, PLAG1, PLCD3, PLCL1, PLCXD2, PLD5, PLEKHA5, PLEKHA8, PLEKHD1, PLEKHF2, PLEKHH3, PLIN5, PLK1, PLPBP, PMS1, PMS2, PNKP, PNN, PNPLA7, PNPO, PNRC2, POC5, POLA1, POLD2, POLD4, POLDIP3, POLE, POLG, POLR1D, POLR1H, POLR3H, POLRMT, POMT2, POMZP3, POU3F1, POU3F2, POU3F3, POU5F1, POU5F1B, PPA1, PPARA, PPFIA3, PPFIBP1, PPFIBP2, PPIB, PPIF, PPIP5K1, PPP1R10, PPP1R13B, PPP1R1B, PPP1R35, PPP2R5A, PPP2R5D, PPP3CA, PPP4C, PPP6R3, PQBP1, PRADC1, PRDM7, PRG3, PRKAB2, PRKACA, PRKCSH, PRKCZ, PRKD2, PRMT9, PROCA1, PROP1, PROSER3, PRP4K, PRPF40A, PRPF40B, PRPS1, PRR11, PRR15, PSAT1, PSKH1, PSMA2, PSMC3IP, PSMD4, PSME3, PSME3IP1, PSRC1, PSTK, PTCH1, PTMA, PTN, PTP4A1, PTP4A3, PTPDC1, PTPN1, PTPN4, PTPN6, PTPRA, PWWP2A, PXMP2, PXMP4, PYCR1, PYDC2, QARS1, QPCTL, QRICH1, QTRT1, QTRT2, R3HDM1, RAB1A, RAB2B, RAB33A, RAB36, RAB3GAP2, RAB40B, RAB40C, RAB43, RAB6A, RAB8A, RAB9A, RABGAP1, RAD54B, RAD9A, RALGPS1, RAP2A, RAP2B, RASSF1, RASSF3, RASSF4, RASSF7, RAVER1, RBBP4, RBM14, RBM15, RBM23, RBM27, RBM4, RBM48, RBM4B, RBM5, RBM8A, RBPMS2, RCCD1, RCN2, RCN3, RDH11, REC8, RECQL5, REST, RFX7, RFXANK, RGS2, RHEB, RHPN1, RILPL2, RIMKLA, RIMS2, RIMS4, RIOX1, RMI2, RMND5A, RMND5B, RND1, RNF13, RNF151, RNF181, RNF26, RNF40, RNF41, RNF6, RNF7, RNFT2, RNPC3, RNPS1, ROGDI, RP2, RPA3, RPAIN, RPL14, RPL18A, RPLP0, RPLP1, RPS2, RPS6KA1, RPS6KA2, RPS6KA5, RPS6KL1, RPUSD1, RRM2, RRN3, RRS1, RSPRY1, RSRP1, RSU1, RTL6, RTN2, RTN4, RTRAF, RUFY1, RUMY1, RUMY2, RUMY3, RUMY4, RUNDC3A, RUNDC3B, RUNX1T1, RUNX3, RUVBL1, RUVBL2, RWDD2A, RWDD4, SACK1D, SAMD4B, SAMM50, SAP130, SAP30BP, SAP30L, SAPCD2, SARS2, SAT1, SAXO6, SBDS, SCAI, SCD, SCFD2, SCHIP1, SCIN, SCLY, SCRT1, SCUBE1, SCYL3, SDF2L1, SDF4, SEC11A, SEC14L1, SEC23B, SEL1L, SELENOI, SELENOS, SEPHS1, SERPINI1, SERTAD3, SESN3, SETMAR, SETX, SF1, SFR1, SFXN3, SGO2, SH3BGR, SH3BGRL3, SH3GL3, SHC1, SHC3, SHOC2, SHPK, SHROOM3, SIAH2, SIGMAR1, SIK2, SIM1, SIRT2, SIX1, SIX2, SIX3, SIX5, SKA2, SLAIN1, SLC12A9, SLC13A4, SLC16A10, SLC1A5, SLC25A25, SLC25A28, SLC25A33, SLC25A35, SLC25A37, SLC25A4, SLC25A44, SLC25A53, SLC26A6, SLC29A1, SLC2A6, SLC2A8, SLC33A1, SLC38A10, SLC38A3, SLC38A4, SLC39A9, SLC41A1, SLC43A2, SLC47A2, SLC4A1AP, SLC4A4, SLC68A1, SLC9A5, SLCO4A1, SMAD2, SMAD6, SMAP2, SMC2, SMG7, SMG9, SMIM3, SMIM32, SMOC1, SMYD4, SNAI3, SNAP23, SNRNP40, SNRPA, SNRPA1, SNRPF, SNUPN, SNX1, SNX20, SNX25, SOD1, SON, SORBS1, SOX4, SP1, SP3, SP4, SPAG7, SPATA24, SPDYA, SPDYC, SPIDR, SPOUT1, SPRED2, SPRING1, SPRYD7, SPSB3, SPTSSA, SQLE, SREBF1, SRF, SRGAP2, SRGAP2B, SRGAP2C, SRM, SRPRA, SRSF2, SRSF6, SS18L2, SSBP3, SSR3, SSR4, SSX1, SSX2, SSX2B, SSX3, SSX4, SSX4B, SSX5, SSX7, ST8SIA4, STAM, STAMBP, STARD7, STAT3, STIM1, STIP1, STK11, STK16, STOML2, STON2, STRA8, STRAP, STT3A, STX5, STX6, SUCLG1, SUCO, SUFU, SUMO4, SUN1, SUPT4H1, SUPT7L, SVIP, SYCP3, SYNGAP1, SYNGR4, SYNM, SYNPR, SYT16, SYT17, TACC2, TADA2B, TAF1B, TAF1C, TAF6, TAF8, TAFA4, TARBP2, TASOR2, TAX1BP3, TBC1D10B, TBC1D15, TBC1D17, TBC1D4, TBCC, TBX15, TBX18, TBX20, TBXT, TCAF1, TCEANC2, TCERG1, TCP1, TCTN3, TDRD3, TDRD9, TDRKH, TECR, TEF, TEKT3, TENT5B, TEPSIN, TERB2, TESK1, TESK2, TESPA1, TEX264, TFCP2, THAP4, THAP8, THAP9, THBS1, THG1L, THY1, TICRR, TIGAR, TIMM17B, TK1, TK2, TLCD2, TLE1, TLE3, TLE4, TLE6, TM2D2, TM4SF1, TMA7, TMBIM4, TMBIM6, TMEFF2, TMEM125, TMEM126B, TMEM132C, TMEM143, TMEM170B, TMEM184C, TMEM205, TMEM218, TMEM232, TMEM245, TMEM25, TMEM263, TMEM59, TMEM67, TMEM86A, TMEM8B, TMEM97, TMSB15A, TMSB15B, TMTC4, TMX2, TNFAIP1, TNKS, TNPO1, TNS1, TOB1, TOE1, TOM1L2, TOMM40, TOMM40L, TOP2A, TOX4, TPD52L2, TPGS2, TPSAB1, TPSB2, TPX2, TRAF3IP2, TRAFD1, TRANK1, TRAPPC11, TRAPPC2B, TRIB1, TRIM45, TRIM59, TRIM63, TRIM68, TRIM8, TRIM9, TRIOBP, TRIP11, TRIR, TRMT1L, TRMT6, TROAP, TRPT1, TSLIG1, TSLIG3C, TSPAN15, TSPAN5, TSPAN9, TSPYL2, TSPYL5, TTC39B, TTC9B, TTC9C, TTF2, TTK, TUBA1C, TUBA3D, TUBB2B, TULP2, TULP3, TXLNA, TXNL1, TYK2, TYSND1, TYW1, TYW1B, U2AF1, UBALD2, UBAP2L, UBB, UBE2B, UBE2F, UBE2S, UBE2T, UBE2U, UBE4B, UBP1, UBR5, UBTD2, UBXN11, UFD1, UGP2, UGT8, UHRF1, ULK1, UNC13B, UPF2, UQCRH, UQCRHL, USP1, USP16, USP2, USP32, USP33, USP39, USP6, UVRAG, UXT, VAMP1, VBP1, VCAN, VCP, VEZT, VMA22, VMAC, VPS26B, VPS53, VRK1, VSX2, VWCE, WASF2, WBP1, WBP2NL, WDPCP, WDR1, WDR12, WDR19, WDR46, WDR5B, WDR82, WDR89, WDTC1, WFDC1, WFS1, WHAMM, WHR1, WLS, WNK1, XAB2, XBP1, XPO6, XRCC3, XRCC4, XYLB, YAF2, YBX2, YDJC, YIF1B, YJU2, YJU2B, YPEL2, YWHAG, YWHAQ, ZBTB10, ZBTB16, ZBTB5, ZBTB7B, ZBTB9, ZCCHC17, ZCCHC9, ZDHHC24, ZFAND4, ZFP3, ZFP91, ZFYVE19, ZFYVE21, ZIC1, ZIC3, ZIC5, ZKSCAN8, ZMAT1, ZMAT4, ZNF213, ZNF263, ZNF277, ZNF281, ZNF287, ZNF322, ZNF503, ZNF514, ZNF526, ZNF579, ZNF654, ZNF687, ZNF689, ZNF704, ZNF711, ZNF768, ZNF771, ZNF8, ZNF830, ZNRF2, ZP3, ZRANB1, ZSCAN2, ZSCAN26, ZSWIM1, ZSWIM3, ZSWIM4

Column: 41467_2020_18508_MOESM11_ESM.xlsx-GV_RFX-Unnamed_1
Caption: they translocate into the nucleus at the early 1-cell stage in mice39 and the 4-to-**8**  Supplementary Data 8
Genes (1025): AAGAB, AARSD1, AASDH, AATF, ABCB8, ABCC1, ABHD16B, ABI2, ABITRAM, ACBD7, ACD, ACOT4, ACOT9, ACTR6, ACVR1B, ACVRL1, ADPGK, AGBL2, AGL, AGPAT5, AHCYL2, AK7, AKAP10, AKAP13, AKTIP, ALK, ALKBH5, ALLC, ALMS1, ALOX5, ALPL, AMD1, AMPD2, ANAPC1, ANAPC11, ANKEF1, ANKMY1, ANKRD29, ANKRD33B, ANKS3, ANOS1, ANP32A, ANXA6, AOAH, AP2S1, AP3D1, AP4M1, AP5Z1, APC2, APLP1, APLP2, APOBEC1, AQP5, ARFGAP1, ARL13B, ARL2BP, ARL4A, ARMC8, ARMCX2, ARMH1, ARPC5, ARRDC4, ART1, ASB16, ASB7, ATF4, ATG5, ATL2, ATOSA, ATP2B4, ATP5F1E, ATP6AP2, ATP6V1C2, ATP6V1G2, ATP8A2, AURKAIP1, AXL, BCAT1, BFAR, BLOC1S1, BLVRB, BOD1L1, BPGM, BRAT1, BRCC3, BRI3, BRMS1, BRWD1, BTBD16, BTBD19, BTBD3, C17orf100, C19orf85, C2CD2, C2CD3, CA14, CA7, CAAP1, CACUL1, CACYBP, CADM1, CADPS, CALM2, CAMK1D, CAMK2A, CAMKMT, CARS1, CASP9, CASZ1, CATSPERD, CATSPERQ, CBLL1, CBX3, CCDC102A, CCDC138, CCDC142, CCDC160, CCDC170, CCDC34, CCDC42, CCDC57, CCDC60, CCDC87, CCNB2, CCNG2, CCNO, CCS, CCT5, CD59, CDADC1, CDC14B, CDH20, CDH26, CDH7, CDK10, CDK17, CDK5R2, CDK9, CDKL3, CDKN2D, CDS2, CDYL, CEBPB, CEBPZ, CELF6, CENPS, CEP120, CEP126, CEP128, CEP162, CEP170, CEP57L1, CEP85L, CERT1, CFAP119, CFAP157, CFAP206, CFAP20DC, CFAP210, CFAP298, CFAP300, CFAP36, CFAP52, CFAP70, CFAP90, CFAP91, CFAP97D1, CFI, CFL1, CGGBP1, CHD4, CHIC2, CHMP3, CHN1, CHRNA5, CHST2, CHST7, CIAO2B, CIMAP1B, CIMAP2, CINP, CLCN6, CLDN11, CLDN4, CLIP1, CMC4, CNPY1, COG7, COG8, COL6A2, COPS2, COPS8, COPZ2, CPEB1, CPLX4, CPPED1, CREBZF, CRIP2, CRNKL1, CSNK1D, CSNK1G1, CSPP1, CTSD, CXADR, CYB561, CYB561A3, CYB561D1, CYB5D1, CYTH2, CZIB, DAAM1, DAB2, DAB2IP, DCP1B, DDAH1, DDR1, DDX3X, DDX55, DENND1A, DENND4C, DEUP1, DHX40, DICER1, DIPK1A, DIPK2A, DIS3, DIS3L2, DLEU7, DMWD, DNAAF1, DNAI4, DNAJC1, DNAJC11, DNAJC15, DNAJC16, DNAJC18, DNAJC5G, DNAJC7, DNALI1, DNMBP, DNTTIP1, DOK5, DPCD, DPH3, DPP7, DPP8, DRC2, DRC3, DRC7, DRC8, DSTN, DTNBP1, DTWD1, DTX3, DUSP18, DUSP3, DYM, DYNC2I1, DYNC2LI1, DYNLRB2, DYNLT4, DYRK1A, DYRK2, DZIP1, E2F8, EEF2KMT, EFCAB12, EFCAB14, EFHD2, EFL1, EFTUD2, EIF1, EIF4E2, ELL2, ELL3, ELMO1, ELMOD1, ELP1, EMP1, ENDOV, ENKD1, ENO2, ENTPD7, EPS15L1, ERICH2, ETFA, EXOC3, F2, FADS2, FADS3, FAM120B, FAM135B, FAM149A, FAM167A, FAM193B, FAM89B, FANCB, FANCF, FARP1, FASTKD2, FBLL1, FBXL15, FBXO36, FBXO47, FBXW11, FBXW9, FDXACB1, FECH, FGFR2, FHAD1, FHIP1A, FIG4, FKRP, FLACC1, FLOT2, FMN1, FOXH1, FOXJ1, FOXK1, FPGT, FSIP1, FUNDC1, FUZ, FZD10, G3BP1, GAB1, GABPB1, GABRG1, GADL1, GALK2, GALNT10, GALNT16, GAPDH, GCC2, GDAP1L1, GDF6, GGTA1, GIMAP5, GJB3, GK2, GLRA1, GLS2, GLT8D1, GLUL, GMCL1, GMPPB, GNAI2, GNAZ, GNG10, GNL2, GNPAT, GOLM2, GPATCH2, GRAMD2B, GREB1, GRIN2D, GRWD1, GSDMB, GSDMD, GTF2F1, GUCD1, GUCY1A1, HCAR1, HCN4, HDAC10, HEY2, HIC1, HIPK1, HIPK2, HMGXB4, HMX1, HNRNPA2B1, HPS3, HPS4, HRAS, HS3ST1, HSD11B1L, HSDL1, HSDL2, HSP90B1, HSPA12A, HSPA4L, HSPB6, HSPBAP1, HSPBP1, HYAL2, ICE1, IDH2, IDS, IFI27L2, IFNAR1, IFNAR2, IFT122, IFT22, IFT38, IFT46, IGBP1, IHH, IL34, IL7, IP6K2, IPO11, IPO4, IQCE, IQCH, IQSEC1, IQUB, IRAK2, IRX5, ISL1, ISM1, ITFG1, ITFG2, ITGB8, ITPRIPL2, IZUMO1, IZUMO4, JAK1, JAM3, JUNB, KATNAL1, KATNB1, KCNA4, KCNA5, KCNAB3, KCNB1, KCNE5, KCNJ1, KCNJ3, KDM1A, KDM5A, KGD4, KIAA1549L, KIAA1671, KIF18B, KIF21B, KIF23, KIFBP, KIFC3, KLF4, KLHDC9, KLHL10, KLHL17, KLHL23, KMT5C, KPNA5, LACTBL1, LARS2, LCLAT1, LCORL, LIN54, LINS1, LMBRD1, LMNTD2, LONP1, LONRF3, LPIN2, LRRC34, LRRC46, LRRC49, LRRC55, LRRC7, LRRC71, LRRC73, LRRIQ3, LRWD1, LSM10, LSM11, LY6G5C, LYSMD1, MAB21L1, MAFA, MAFG, MAP1A, MAP1B, MAP3K5, MAP6, MAPK15, MAPRE3, MAST3, MAST4, MATCAP2, MAU2, MB, MB21D2, MBD4, MCAT, MCM7, MCPH1, MDH1B, MEAF6, MEAK7, MED14, MED18, MED27, MED31, METTL17, MGAT2, MIB2, MICOS13, MICU3, MID1IP1, MIER1, MIPEP, MKRN3, MKS1, MLEC, MLKL, MMACHC, MMP15, MOB3A, MOK, MOSPD2, MOV10L1, MPC1, MPP3, MRPL10, MRPL20, MRPL28, MRPL44, MRPL58, MRPS21, MS4A10, MTCP1, MTDH, MTHFR, MTMR11, MTX1, MUS81, MYADM, MYBPC2, MYCBP, MZF1, NAA25, NAA38, NAALAD2, NAGS, NARS1, NARS2, NBAS, NCF2, NCOA4, NCOA5, NCOR2, NDRG2, NDST3, NDUFAF6, NDUFAF7, NEGR1, NEIL2, NEK4, NEK6, NELFCD, NELFE, NEO1, NEURL1, NEURL1B, NFKBIB, NFKBIL1, NFYC, NGEF, NHSL3, NIM1K, NINJ1, NIP7, NKIRAS2, NKTR, NOC2L, NOL6, NOVA1, NPHP3, NPY, NPY5R, NR1H2, NR3C2, NR4A3, NRSN2, NT5C3B, NTM, NUDC, NUDT12, NUP107, NWD2, OCRL, ODAD3, ODF2, OLR1, ONECUT1, OPA3, OPCML, OPRD1, OR2S2, ORC6, OSGIN2, OVCA2, PABPC4, PACSIN1, PAICS, PAK6, PAN3, PANX1, PAPOLA, PAPSS1, PARD6A, PARVB, PBX3, PBXIP1, PCSK1N, PCSK4, PCYT1A, PDCD6, PDCL2, PDE11A, PDS5B, PDZD8, PEG3, PELI1, PELI2, PER1, PEX14, PFKFB2, PGS1, PHACTR3, PHC3, PHKB, PHOSPHO2, PHYHD1, PIBF1, PIGZ, PINLYP, PINX1, PITPNA, PITPNM2, PLAGL2, PLCL2, PLD3, PLEC, PLEKHA6, PLEKHB1, PLEKHB2, PLEKHS1, PLIN5, PLPBP, PLS3, PLSCR3, PLTP, PNMA1, PNMA8A, PNP, POFUT1, POLDIP3, POLK, POLL, POLR2F, POLR2I, POLR3A, POLR3H, POLRMT, PPAN, PPFIBP2, PPID, PPIH, PPIL6, PPM1E, PPM1G, PPME1, PPP1R21, PPP1R3B, PPP1R7, PPP5C, PPP6R3, PPT2, PRDX5, PRDX6, PREPL, PRIM2, PRIMA1, PRKAA1, PRKAR1A, PRKCG, PRKCH, PRKCSH, PRMT3, PRMT7, PROSER3, PRPF40B, PRR36, PRR5, PRRG4, PRRT1, PRRT1B, PSD, PSEN2, PSPC1, PTBP1, PTGES2, PTH2R, PTMS, PTPN1, PVRIG, QPCT, QPCTL, QSOX2, QTRT1, RAB11A, RAB28, RAB3IP, RAB40C, RAB4A, RAD50, RALGAPA1, RAP2A, RARB, RBFA, RBM23, RBM24, RBPMS2, RCN2, REC114, REEP6, REPIN1, REV3L, RFC2, RFX2, RGS7BP, RHBDD2, RHBDL3, RHPN1, RIBC2, RIC1, RIC8B, RILPL2, RIOX1, RLBP1, RLF, RMDN1, RNASE4, RND2, RNF111, RNF126, RNF138, RNF181, RNF2, RNF25, RNF40, RNF6, ROPN1, RPF1, RPL24, RPL32, RPL36AL, RPN1, RPS24, RPS6KA2, RPS6KB2, RRAD, RRP12, RSPH1, RSPH14, RSPH3, RSPH4A, RSPH9, RTL5, RTN1, RTP2, RTP5, RUNDC1, RUVBL1, SALL2, SAMD15, SAMHD1, SAMM50, SAXO2, SBK2, SBNO2, SCAMP1, SCCPDH, SCNM1, SCP2, SDC2, SDCCAG8, SDE2, SEC13, SEC14L4, SEC61A2, SEMA3D, SEMA4G, SENP6, SEPTIN8, SESN1, SEZ6, SF1, SFRP4, SFTPD, SFXN1, SGCA, SH3GL3, SH3KBP1, SHANK3, SHLD3, SIAE, SIK2, SIK3, SIRT2, SIRT4, SIRT6, SIX1, SIX3, SIX6, SKIC2, SKP1, SKP2, SLC15A3, SLC17A5, SLC17A7, SLC17A8, SLC1A2, SLC25A25, SLC25A3, SLC25A53, SLC2A12, SLC2A3, SLC43A2, SLC44A2, SLC49A4, SLC4A8, SLC60A2, SLC6A8, SLC7A6OS, SLC8B1, SMC1B, SMCR8, SMG7, SMO, SMPD2, SNCAIP, SNIP1, SNRPD2, SNRPD3, SNTN, SNX13, SNX25, SOWAHA, SOWAHB, SOX6, SPA17, SPATA17, SPATA18, SPATA24, SPATS2L, SPC24, SPEF2, SPIRE2, SPMAP2L, SPNS3, SPTBN1, SPTBN4, SRD5A3, SREK1, SRFBP1, SRP9, SRRD, SRSF7, SSB, SSBP2, SSH2, ST14, STAM2, STIP1, STK10, STK11IP, STK24, STK36, STMND1, STOML2, STOX2, STPG2, STRN4, STX8, SUGP1, SWSAP1, SYBU, SYS1, SYT13, SYT4, SYT6, TAF1B, TAF3, TASP1, TAX1BP1, TBCB, TBK1, TBPL1, TCEANC2, TCF3, TCN1, TCTN3, TEKT1, TERB2, TEX26, TEX264, THAP10, THBS3, THEM6, TLN2, TM9SF1, TMED10, TMED2, TMED8, TMEM132E, TMEM138, TMEM190, TMEM254, TMEM35A, TMEM50A, TMEM59, TMEM63C, TMEM64, TMEM8B, TMX1, TNKS, TNS2, TOB1, TOLLIP, TOM1L2, TOMM20L, TOP3A, TOR1AIP1, TOR3A, TPGS1, TPM3, TPRG1L, TRAPPC10, TRAPPC13, TRAPPC6B, TRERF1, TRIM23, TRIM39, TRIR, TRIT1, TRMT112, TSC22D2, TSC22D3, TSEN2, TSGA10, TSPOAP1, TSPYL1, TTC23L, TTC24, TTC8, TTI2, TTLL4, TTLL8, TUB, TUBB4B, TUBE1, TWF1, TXNDC17, UBAC2, UBE2D4, UBE2I, UBE2K, UBE4B, UBL3, UBXN2B, UBXN6, UNC5CL, USH2A, USP30, UTP23, UVRAG, VANGL2, VAT1, VCAN, VPS25, VPS35, VWA5B2, WAC, WDR13, WDR17, WDR54, WDR6, WDR7, WDR72, WFDC3, WSB1, XKRX, XRCC1, YBX2, YEATS4, YLPM1, YOD1, YPEL4, YWHAE, YWHAQ, YWHAZ, ZBTB1, ZBTB16, ZBTB18, ZBTB25, ZBTB45, ZC2HC1A, ZCCHC3, ZCCHC4, ZDHHC1, ZDHHC22, ZDHHC23, ZEB1, ZER1, ZFP36, ZFP36L2, ZMAT2, ZMYM6, ZNF132, ZNF180, ZNF207, ZNF287, ZNF446, ZNF599, ZNF654, ZNF784, ZPR1, ZSWIM1, ZSWIM2, ZUP1
